Paper: PMC9575554
Gene lists read by software from the paper's tables and supplementary files (Rummagene). Names were converted to human gene symbols, whatever the organism studied; row order is not kept.

Column: Table_2.docx-2-Gene
Caption: by the NGS method were in concordance with the reference results and demonstrated in **Supplementary Table S2**  Click here for additional data file
Genes (5): ITGB3 ITGA2 GP1BA CD109 ITGA2B

Column: fimmu-13-945994.nxml--Protein
Caption: region in the gene for HPA and HLA-A and HLA-B genotyping are listed in **Table 1**  The information on covered region in the gene for HPA and HLA-A and HLA-B genotypingCD109GPIbAGPIbBGPIaGPIIbGPIIIaHLA-AHLA-B
Genes (7): ITGB3 GP1BA ITGA2 ITGA2B HLA-A CD109 HLA-B
